Source: Rummagene, which extracts columns of genes from supplementary tables. Genes are given as human symbols even where the study used another organism, and not in the table's order.

Genes (7): MSMB, CDH12, BIRC5, ELANE, SERPINA1, DTX1, AZGP1
Column: 41598_2025_4356_MOESM1_ESM.xlsx-Sheet1-Supplementary_Data_5_TaqMan_Assay_ID

Genes (397): RIMKLB, COPS3, METAP1D, TMEM200A, JUND, HPS4, COPZ1, ZNF680, CATSPERG, SGSH, PDE4D, KLF9, LARS2, AKAP9, GARIN6, SLC52A2, TRIM47, NLRP5, KLRG1, FAM174C, IFRD2, LRTM3, ACAP1, PIAS1, DCHS2, OR4N4, REV3L, SERPINA6, RFWD3, ELOVL2, BTBD7, KRABD2, TNFRSF21, CDSN, PLCD1, FIBCD1, VILL, EXO1, NECTIN4, UBR1, VHL, CBARP, FLOT2, CIRBP, PRDM2, MTR, BAZ1A, GCNT1, GPR142, MAML1, MON1B, GSX2, GRB2, SETBP1, CACNA1A, CORO1A, GLRA1, TJP2, SASH1, USP5, ZFYVE16, TRDN, VNN2, KIF25, LOXL3, DUSP1, SYNE2, POTEC, MOB3C, NIPBL, ATP13A4, RHOF, ZNF827, C22orf42, SENP6, ITGA6, UBAP2L, MCC, ODR4, ZNF628, GABRA2, TAP1, PPP2R5B, LRRC70, PCDHA3, REXO1, FAM47A, HIF3A, PTCH1, UTP14C, DEF8, FRAS1, ARHGAP9, ARID3A, ANKS1B, TSPEAR, ZNF208, FLII, ACO1, BFSP1, EFNB1, IGFBP5, TMEM82, BRD3, SIN3A, ADGRG2, ZBTB22, ERF, MKNK1, CHRM1, PPP1R13B, EHD4, PHYKPL, DNTTIP2, BCL2L14, FHOD1, SARAF, VEZF1, PFKFB1, DGKK, CTSW, LAMP1, ARHGAP23, TMEM229A, PSORS1C1, UTRN, PDE5A, ZNF860, OSBPL10, FIBP, PLEKHG5, CFB, PANX2, APOH, RBBP8, RBAK-RBAKDN, DOK1, MUC5B, EWSR1, KRT36, NFATC3, LGALS4, POLR2M, EPAS1, PCID2, ATXN7L2, CDC40, TMEM120B, OR2B3, CHCHD4, TCHH, SYCE1L, ZYG11A, IPO11, LRIT1, TLR2, PHF12, PCOLCE, TTN, RNF213, PRODH, SGSM2, NEU1, DHX32, DENND2C, HELZ2, ATRX, LPIN3, GLOD5, LRRC61, C2, IL33R, SUGCT, C12orf76, PWWP2A, DHRS13, ADGRL3, CAPN2, HDAC11, SYDE1, VIRMA, RBAK, PXDN, OR5M9, RPS6KA5, CYB561D1, TRMT10C, TRO, HMCN1, SMURF2, MYZAP, CTR9, EPDR1, SPNS1, RPH3AL, ITGA9, CCER2, SLC44A4, PCSK4, CTTNBP2, SUPT5H, SYPL2, BCAS2, CFAP100, LSMEM2, JAKMIP1, RARRES2, NR2F6, ATG14, FAM199X, PSMB9, BRINP3, TMEM184B, BCAP31, MYOM2, B4GALT7, GMDS, FBXL6, ECH1, YME1L1, NAT14, PCDHA1, SYCP2L, PRR4, ANKRD13A, MBTPS1, OR7C1, ZC3H4, CATSPERQ, DNAJC6, ENTPD1, DENND2B, MACC1, PSMF1, GRK6, RABL6, KCNJ1, HYAL3, GIGYF2, TTC12, MLH1, CAMK1D, SPEG, MSTO1, ONECUT1, ADK, KLHDC7A, IL23A, KRT6A, GPHA2, MYO1F, PRPF39, APBA2, NRCAM, ITGAV, NEK1, ECPAS, UNC45B, CHD5, AJM1, ATP10B, L3MBTL4, PIKFYVE, SRRD, CACNB4, KCNJ6, B3GNT3, SNX18, NPAP1, LLGL1, FUCA1, EPN3, ACLY, FLG2, PCDHA2, OR6T1, KRT40, STK11, SYNE1, AHNAK2, SLC16A9, MAJIN, ABCA13, ACACB, GCOM1, SMAD6, NSUN5, DAXX, MAP3K12, COPS2, NFKBIB, MUSK, SPATA20, RPL27A, BANF1, PCNT, ZCWPW1, ZNF721, RPS16, DUSP7, ATP8B3, REEP6, OR4D5, RGS4, MYO5C, CPXM1, IL18R1, GPC3, MARK3, MN1, STAT2, TFIP11, PSMB8, ATP8B1, C6orf15, BRAF, ARHGAP30, RAB11B, ZNF717, BRINP1, DAP3, NRIP3, ATRN, KRTAP10-2, LHX1, ATAD2B, CCNA1, KRTAP5-1, CCDC180, BLTP1, PTGS1, TC2N, PCBP2, KRTAP1-1, ABCD1, EIF1AD, ASCC2, ESRP2, GTF3A, NPPB, CUL4A, HAX1, PCM1, PIK3R2, TSC1, SLC25A34, ADGRV1, CRYGS, PTPRA, MMS22L, M1AP, GLS, BPTF, LHFPL1, FIP1L1, SLC2A7, ZNF878, LMO7, GPR141, ALG11, TMEM208, KMT2B, NPRL3, SLITRK4, PI4KA, CYP1B1, ZFYVE26, TMEM114, KCNJ13, LATS2, MAPK4, FAT1, TAS2R30, MAST4, OR10W1, LRFN1, CNKSR2, LRRC4B, OR7A5, ODAD4, EFCAB5, TOPAZ1, FBXO24, PRSS41, ZNF676, INPP5D, BCOR, ANKK1, KCNC3, TAS2R14, MUC16, MRPL42, DSN1, PDE3A, ZFYVE1, CARD14, PEG10
Column: 41598_2025_4356_MOESM3_ESM.xlsx-Supplementary_Data_1-Unnamed_27

Genes (393): LSMEM2, CCNA1, PCDHA1, GLRA1, EIF1AD, PANX2, PDE3A, RPS16, MRPL42, GABRA2, TAP1, TJP2, TTN, SYDE1, COPZ1, RPL27A, ATP8B1, AKAP9, TMEM82, OR4D5, DNTTIP2, MKNK1, MARK3, ANKK1, TOPAZ1, LATS2, FAT1, EFCAB5, CDC40, INPP5D, CTSW, PSORS1C1, M1AP, POTEC, NLRP5, KRT36, MN1, ACLY, MTR, GCOM1, NAT14, MARS1, NPPB, ELOVL2, SRRD, SLC52A2, UNC45B, GPR142, VHL, MAST4, PTGS1, MUC16, UBR1, TFIP11, CACNB4, ZNF860, ARID3A, COPS2, HELZ2, SNX18, CHCHD4, ATG14, SLC25A34, PRR4, SLITRK4, NRIP3, C6orf15, CTR9, METAP1D, EPAS1, ITGA6, REEP6, SERPINA6, MYO1F, PI4KA, CIRBP, ZBTB22, EPN3, TC2N, HPS4, ZC3H4, PCDHA2, HMCN1, TMEM114, RNF213, ONECUT1, BLTP1, LRRC4B, GCNT1, SGSH, DENND2B, STAT2, ATXN7L2, SUGCT, MMS22L, SLC44A4, ATAD2B, ACACB, ARHGAP9, BFSP1, IL33R, RGS4, IPO11, SPATA20, FRAS1, TRIM47, TRMT10C, DAP3, RPH3AL, PSMB9, BAZ1A, KRTAP10-2, KLF9, UBAP2L, FLG2, HAX1, C22orf42, LHFPL1, SPNS1, FIP1L1, GARIN6, ZNF827, COPS3, ANKRD13A, MACC1, NPRL3, FBXL6, VEZF1, B4GALT7, REV3L, YME1L1, BANF1, LAMP1, JUND, NEU1, PCM1, HDAC11, ATP10B, MOB3C, EHD4, ACO1, ATRN, TRO, UTRN, BRD3, TMEM208, PXDN, KCNJ6, SYCP2L, OSBPL10, PEG10, CORO1A, ADGRL3, DUSP1, LRRC70, RBAK-RBAKDN, JAKMIP1, PRDM2, CNKSR2, SMURF2, TTC12, PCNT, PTCH1, PSMF1, CRYGS, HIF3A, SYNE1, CHRM1, MCC, MYO5C, BRINP3, RBAK, STK11, BPTF, PDE5A, OR5M9, GRK6, ESRP2, CACNA1A, RABL6, SYCE1L, CFB, RIMKLB, RARRES2, ASCC2, B3GNT3, DUSP7, PCDHA3, CBARP, DHX32, FAM47A, MAPK4, BRINP1, L3MBTL4, SYPL2, FHOD1, LRRC61, DEF8, ODAD4, GMDS, IFRD2, VILL, GIGYF2, MAML1, NPAP1, NFATC3, BTBD7, DSN1, PRODH, BCAP31, ZNF676, SGSM2, OR6T1, ACAP1, BCOR, ECH1, MSTO1, ATP13A4, RHOF, USP5, EWSR1, CUL4A, PPP1R13B, KRTAP5-1, FAM199X, LRFN1, RFWD3, CYP1B1, ZFYVE1, KCNJ13, TLR2, IL23A, ADGRV1, GPC3, LOXL3, ZYG11A, PIKFYVE, ENTPD1, TSC1, FLII, PLCD1, PSMB8, ZNF628, SMAD6, SYNE2, FAM174C, APBA2, ATRX, AJM1, NR2F6, TMEM200A, GSX2, TRDN, GLOD5, PTPRA, OR2B3, OR7A5, KIF25, MBTPS1, RPS6KA5, CFAP100, KRABD2, ANKS1B, PIK3R2, PRSS41, ZNF717, PLEKHG5, EFNB1, DNAJC6, LGALS4, APOH, FLOT2, ADK, EXO1, KLRG1, TMEM229A, ABCA13, KRTAP1-1, OR7C1, CYB561D1, UTP14C, OR10W1, CCER2, PCID2, NIPBL, C2, BRAF, FIBCD1, CPXM1, CARD14, ZFYVE26, ABCD1, DAXX, LMO7, SENP6, MYZAP, SLC16A9, PDE4D, FUCA1, PCSK4, NECTIN4, MON1B, SPEG, CAPN2, ZFYVE16, ERF, VNN2, MAP3K12, LLGL1, PRPF39, ATP8B3, CHD5, PHYKPL, FIBP, TAS2R30, TSPEAR, DCHS2, NRCAM, GRB2, C12orf76, NEK1, POLR2M, CDSN, FBXO24, IGFBP5, SETBP1, BCAS2, PCOLCE, KCNC3, BCL2L14, PWWP2A, LRTM3, CAMK1D, KLHDC7A, ITGA9, DOK1, PHF12, MUSK, TNFRSF21, PFKFB1, VIRMA, GTF3A, SIN3A, MLH1, SUPT5H, ALG11, AHNAK2, ARHGAP30, SASH1, KCNJ1, STYXL2, MYOM2, LRIT1, ADGRG2, SLC2A7, TMEM184B, CCDC180, CTTNBP2, ZNF680, RAB11B, ZNF208, MUC5B, SARAF, TCHH, NSUN5, LARS2, GLS, GPHA2, PPP2R5B, DHRS13, ODR4, OR4N4, MAJIN, IL18R1, EPDR1, GPR141, ITGAV, LPIN3, ZNF721, CATSPERG, RBBP8, ZCWPW1, DENND2C, ECPAS, NFKBIB, TMEM120B, PIAS1, KRT40, KRT6A, PCBP2, ZNF878, HYAL3, REXO1
Column: 41598_2025_4356_MOESM3_ESM.xlsx-Supplementary_Data_1-Unnamed_33

Genes (209): RAI1, RBM25, AVL9, TRDN, ELF5, RAPGEF3, SYNE1, ITGAV, TLN2, IFT122, RAPGEF2, KIRREL2, AGTPBP1, PXMP2, SPTBN4, SERPINB7, IRF7, SLC4A1, ZNF99, TPTE, DCP1B, ANKRD36, SNRPG, CELSR2, UQCC1, PSPH, NALF1, ZNF91, DLX6, DNAJB7, UBAP2L, ACSL1, AGPAT1, DAXX, MACROD1, FBL, ZNF813, MMP23B, MRNIP, CYP27B1, TIMCC, SRRD, ZNF638, SPAG17, ESYT1, DNAH17, TAB3, OR8J1, CEP192, MARCHF9, RWDD4, NPHS1, HLA-DRB5, NLRC5, OR2A14, CAND2, PLCD1, CCDC73, ERCC5, OTUB1, CHD9, CYP3A7, NAA15, CHD8, GRID2IP, AKAP11, HLA-DQA1, TBC1D9B, SLC15A5, ANKRD31, SPOCD1, ATP13A1, TET1, RLIM, TFIP11, MYO16, ITGB2, WDR3, ST13, NDRG1, PER2, PSD4, PLCB2, DNAI2, ARID4B, PJA2, CLSTN2, NANOS2, RESF1, KLF14, BLTP1, EXO1, UBB, MEN1, ZNF772, CACNA1A, MUC5B, OR51A2, TTC5, HERC1, PLOD3, MANSC4, RANBP2, FBXO10, MXD4, TRMT2B, NUMBL, MKLN1, ANXA6, MYCL, VAV2, SPHKAP, TRIM11, LGSN, GNAI1, OR4M1, GASK1B, RBM34, ESPN, TSPEAR, CDKL2, RAB40AL, PRAMEF2, ZNF608, LIPF, MPRIP, CNGA3, PCARE, VHL, MMP26, ADGRV1, LDHAL6A, SPTB, MAGEB6, SETD2, ADGRG4, OR4N2, VILL, DOT1L, TRAFD1, CYP26A1, HIBCH, FOXH1, AP5Z1, ZNF500, BIVM-ERCC5, PCDH10, FCHO2, EGFL8, IGF2BP3, H6PD, CDK4, RSPH6A, CXCR1, IFT80, APLP1, CCDC144A, FBN2, IGSF9, PGAM5, CDK11A, PABPC1, NOXA1, ADGRB1, MORC1, FBXO44, PRAMEF12, SPON1, FBXO2, CEBPG, CSKMT, GTF3C5, TRIM64B, KNTC1, HAX1, ZNF804A, PPT2, PLD2, ZBTB22, NEURL1, CCDC150, CDHR5, CFAP107, ZNF782, LAMA1, KIAA1217, MYH8, TAMALIN, MAP4K2, ZDHHC15, MICALL2, KRT33B, RALA, KRTAP10-2, SMAD2, TSG101, HAS2, MALSU1, SLC37A3, KCTD12, XPNPEP3, BMP8A, ADNP, KIFC2, USP6, NELL2, MPC1L, WDR19, PAK2
Column: 41598_2025_4356_MOESM4_ESM.xlsx-Supplementary_Data_2-Unnamed_27

Genes (206): ACSL1, KIAA1217, BIVM-ERCC5, OR4M1, ITGAV, ERCC5, CFAP107, FBL, FOXH1, SPOCD1, CYP26A1, ZNF813, RAI1, RSPH6A, PAK2, FBXO44, FBXO2, MKLN1, CHD9, RAB40AL, OR8J1, HAX1, RALA, MACROD1, CDHR5, KIFC2, LAMA1, MYH8, PCARE, SPTB, APLP1, ST13, ESYT1, USP6, EGFL8, MRNIP, MMP26, MAP4K2, CHD8, KCTD12, MALSU1, ADGRV1, UBB, TRIM64B, MXD4, MPC1L, CCDC150, SNRPG, ANXA6, RLIM, RANBP2, CCDC144A, AP5Z1, IGF2BP3, MPRIP, KIRREL2, PRAMEF12, MUC5B, ZNF804A, ELF5, PRAMEF2, ADNP, ZNF608, TIMCC, LBHD1, DNAJB7, PJA2, ZNF772, ZNF638, CAND2, MICALL2, PLOD3, LDHAL6A, ANKRD31, PGAM5, HLA-DQA1, NPHS1, UBAP2L, VHL, CLSTN2, IGSF9, GASK1B, ZNF500, XPNPEP3, MEN1, FBN2, ARID4B, TRAFD1, ADGRG4, MAGEB6, ZNF91, WDR3, IRF7, ANKRD36, ZNF782, TRDN, CDKL2, RBM34, DLX6, SPHKAP, NDRG1, UQCC1, ZDHHC15, NELL2, FCHO2, CSKMT, DCP1B, RESF1, PXMP2, CEBPG, NALF1, WDR19, SETD2, ESPN, KRTAP10-2, PLCD1, GTF3C5, ITGB2, NAA15, PER2, TAMALIN, SLC4A1, SRRD, SLC37A3, CACNA1A, EXO1, MYCL, KRT33B, NOXA1, TAB3, BLTP1, GRID2IP, DNAI2, NANOS2, CNGA3, AGPAT1, HIBCH, MANSC4, GNAI1, VAV2, AGTPBP1, VILL, SLC15A5, PCDH10, SPAG17, NLRC5, TBC1D9B, PABPC1, LIPF, HLA-DRB5, TET1, DNAH17, LGSN, PSPH, CYP3A7, SERPINB7, OR2A14, TLN2, CXCR1, OR51A2, HAS2, TSG101, SMAD2, CDK11A, MORC1, PPT2, IFT122, OTUB1, ZNF99, NUMBL, TTC5, CYP27B1, MARCHF9, TRMT2B, ADGRB1, HERC1, BMP8A, IFT80, KNTC1, RWDD4, TRIM11, SYNE1, SPTBN4, RAPGEF3, TSPEAR, AKAP11, RAPGEF2, TFIP11, PSD4, CCDC73, DOT1L, CDK4, ZBTB22, RBM25, CELSR2, ATP13A1, CEP192, DAXX, H6PD, FBXO10, AVL9, PLD2, MYO16, PLCB2, OR4N2, NEURL1
Column: 41598_2025_4356_MOESM4_ESM.xlsx-Supplementary_Data_2-Unnamed_33

Genes (46): TET1, SYNE1, PKHD1, MRE11, LTO1, INS-IGF2, IGF2, TP53, FGFR3, ATRX, CYP2D6, PLEKHG5, ZNF521, AKAP9, BRAF, AR, C12orf43, TRRAP, GATA2, MEN1, TAF1, ARID1A, PIK3CA, CREBBP, MLH1, HNF1A, ADGRL3, CSMD3, SETD2, AFF1, NOTCH4, ITGA9, CCND1, ITGA10, GATA3, MTR, TSC1, PEX11B, BRD3, PTEN, MITF, RNF213, ARNT, KMT2D, LRP1B, MN1
Column: 41598_2025_4356_MOESM5_ESM.xlsx-Supplementary_Data_3-Unnamed_27; 41598_2025_4356_MOESM5_ESM.xlsx-Supplementary_Data_3-Unnamed_33

Paper: PMC12122807
